Paper: PMC12142674
Source: Rummagene, which extracts columns of genes from supplementary tables. Genes are given as human symbols even where the study used another organism, and not in the table's order.

Column: ie5c00273_si_001.pdf-1-source
Genes (14): RPS15, RPS16, RPS17, RPS18, RPS19, RPS20, RPS21, RPS23, RPS24, RPS25, RPS26, RPS27, RPS28, RPS29

Column: ie5c00273_si_001.pdf-2-S17
Genes (6): FAU, HTR1E, RPS17, RPS23, RPS25, RPS28
